Gene lists read by software from the paper's tables and supplementary files (Rummagene). Names were converted to human gene symbols, whatever the organism studied; row order is not kept.

Genes (7): RIDA, GJA1, TNC, GLUL, ACTG1, ACTB, GFAP
Column: cells-11-03581.nxml--Antibody
Caption: 9.0. Tissue was then stained according to standard protocols using the antibodies listed in **Table 2**  List of antibodies used for immunohistochemistryGFAPVimentinGFAPδNestinGJA1GLULHRSP12ACTG1TNCACTBS100β

Paper: PMC9688115
